Paper: PMC3591198
Source: Rummagene, which extracts columns of genes from supplementary tables. Genes are given as human symbols even where the study used another organism, and not in the table's order.

Column: BMRI2013-198089.nxml--Alias
Caption: Exons of targeted genes were identified in the reference human genome version hg19 (http://www.ensembl.org/) (**Table 1**)  List of genes enriched by targeted sequence capture (IROme)RP19, STGD1, CORD3, and ARMD2LCA4RP50, BMD, and VMD2RP54RP17CSNB2BLCA10, BBS14, and NPHP6RP26RP61, USH3ARP49RP45LCA8, RP12LCA7, CORD2RP59RP25RP28RP30RP48, GCAP2LCA1, CORD6LCA11, RP10RP56, sparcanNPHP5RP42LebercilinAYTL2LCA14RP38RP37, PNRRP27RP23RP43RP40, CSNBAD2RP57RP36RP41, STGD4, CORD12, and MCDR2RP18RP60RP13RP11RDS, RP7IRBPLCA13, RP53RP44RP4, CSNBAD1CRALBPPAP1LCA2, RP20RP3, CORDX1LCA6, CORD13RP47, ArrestinRP35, CORD10RP33LCA3RP31LCA15, RP14RP39RP58
Genes (31): AIPL1, CA4, CABP4, CERKL, CNGA1, CNGB1, DCUN1D1, DHDDS, EYS, FAM161A, FSCN2, IQCB1, LPCAT1, LRAT, MERTK, NRL, OFD1, PCARE, PDE6A, PDE6G, PRCD, PRPF3, PRPF31, PRPF6, PRPF8, RGR, RLBP1, SNRNP200, SPATA7, TOPORS, USH2A
